Paper: PMC12686144
Source: Rummagene, which extracts columns of genes from supplementary tables. Genes are given as human symbols even where the study used another organism, and not in the table's order.

Column: tcr-14-11-7790.nxml-Table_2-Gene_symbol
Genes (11): CD163, CRYAB, DUSP1, FOXD2, LY6E, MGP, NFE2L3, PLIN4, RGS16, SLC13A2, TSC22D3

Column: tcr-14-11-7790-supplementary.pdf-0-Symbol
Genes (36): ACE2, ADH1C, AQP8, CA4, CEACAM7, CEL, CHP2, CKB, DUSP4, FABP1, GNG4, GPR15LG, GUCA2A, HMGCS2, HOXC6, KRT23, MS4A12, MUC12, NXPE4, PLA2G12B, PNLIPRP2, PRAC1, QPRT, SDR16C5, SERPINB5, SLC13A2, SLC26A2, SLC26A3, SLC39A2, SLC39A5, SMIM24, TNNC2, UGT2A3, VAV3, XPNPEP2, ZG16
